Paper: PMC12642531
Source: Rummagene, which extracts columns of genes from supplementary tables. Genes are given as human symbols even where the study used another organism, and not in the table's order.

Column: media-2.xlsx-Table_2_myCAF_markers-myCAF_marker_genes
Genes (11): CDH11, COL10A1, COL11A1, CST1, CTHRC1, FAP, LRRC15, MFAP2, MMP11, POSTN, SDC1

Column: media-2.xlsx-Table_3_Xenium_panel-Xexium_panel_gene_list
Genes (478): ACKR3, ACTA2, ACTG2, ADAM12, ADGRE2, ADGRG6, AEBP1, AIF1, AKT1, AKT2, AKT3, ANGPT2, ANGPTL2, ANGPTL4, ANTXR1, ANXA1, ANXA10, APOD, APOE, AREG, ARG1, ASCL2, ATF2, ATF3, ATF4, AXL, B3GNT7, BACH2, BAG6, BARX2, BCL2, BHLHE41, BMP2, BMP4, BMPR1A, BRD4, C11orf96, C1QA, C1QB, C3, C7, CA12, CA9, CCL11, CCL13, CCL14, CCL17, CCL18, CCL19, CCL2, CCL20, CCL21, CCL22, CCL3, CCL4, CCL5, CCR1, CCR2, CCR4, CCR5, CCR7, CCR8, CD14, CD163, CD19, CD1C, CD1E, CD200, CD22, CD24, CD274, CD300E, CD34, CD36, CD37, CD3D, CD3E, CD3G, CD4, CD40, CD40LG, CD44, CD47, CD68, CD69, CD74, CD79A, CD8A, CD8B, CD9, CDH1, CDH11, CDH13, CDH2, CDH5, CDH6, CDKN1A, CDKN2A, CENPF, CFB, CFD, CGAS, CLDN1, CLDN3, CLDN7, CLEC9A, CLU, COL10A1, COL11A1, COL13A1, COL1A2, COL3A1, COL4A1, COL4A2, COL4A5, COL5A1, COL5A2, COL6A3, COL8A1, COL8A2, COL9A2, COL9A3, CRYAB, CSPG4, CTHRC1, CTLA4, CTNNB1, CTSB, CTSK, CXCL1, CXCL10, CXCL11, CXCL12, CXCL13, CXCL14, CXCL2, CXCL3, CXCL5, CXCL6, CXCL8, CXCL9, CXCR1, CXCR2, CXCR4, CXCR6, DCN, DDR1, DDR2, DES, DLG2, DLL1, DLL3, DPEP1, DPP4, DPT, EFNA1, EFNA5, EGF, EGFL6, EGFR, EGR1, ENG, EPCAM, EPHA4, EPHB1, ERBB2, ETV1, EZH2, EZR, FABP1, FABP4, FAM20C, FAP, FAS, FASLG, FCER1A, FCER1G, FCGR3A, FCGR3B, FCN1, FGFR1, FGFR2, FGFR3, FMN1, FMNL2, FN1, FNDC1, FOLR2, FOS, FOSB, FOSL1, FOXP3, FPR1, FZD1, FZD7, GABRD, GAS1, GAS6, GATA2, GATA3, GATA6, GLI1, GLIS2, GPM6B, GPR157, GREM1, GSK3B, GZMA, GZMB, GZMK, GZMM, HAVCR2, HDC, HGF, HIF1A, HLA-A, HLA-B, HLA-DOB, HLA-DPA1, HLA-DPB1, HLA-DQA1, HLA-DQB1, HLA-DQB2, HLA-DRA, HLA-DRB1, HMGA1, HSF4, HSPA1A, HSPA6, ICAM1, ICOS, ID1, ID2, ID3, IDO1, IFI6, IFIT1, IFIT2, IFNA1, IFNAR1, IFNG, IFNGR2, IGF1, IGF1R, IGFL2, IKBKB, IL10, IL10RA, IL11, IL12B, IL15, IL16, IL17A, IL18, IL1B, IL1R1, IL24, IL2RA, IL2RB, IL32, IL33, IL6, IL6R, IL7, IL7R, IRF1, IRF3, IRF4, IRF7, IRF8, ISG15, ITGA1, ITGA11, ITGA3, ITGA4, ITGA5, ITGAM, ITGAX, ITGB1, ITGB2, ITGB8, ITLN1, JAG1, JAK1, JAK2, JCHAIN, JUN, JUNB, KCNQ3, KDR, KLF4, KLRD1, KLRG1, KRAS, KRT14, KRT17, KRT18, KRT19, KRT5, KRT6A, KRT8, LAG3, LAIR2, LAMP3, LATS1, LEF1, LIF, LILRB4, LOXL1, LRRC15, LST1, LTBP1, LUM, LYVE1, MAGI1, MAGI2, MAML3, MARCO, MCM7, MDK, MEIS1, MIF, MKI67, MMP1, MMP10, MMP11, MMP13, MMP2, MMP3, MSLN, MTOR, MUC2, MUC5B, MYC, MYH11, NCAM1, NCR3, NF1, NFE2L2, NFKB1, NFKB2, NFKBIA, NGFR, NKG7, NMB, NOS2, NOTCH1, NOTCH2, NOTCH3, NRG1, NTN1, PAX8, PDCD1, PDGFRA, PDLIM1, PDPN, PECAM1, PI16, PIEZO1, PIEZO2, PIK3CA, PIK3R1, PLAT, PLAU, PLN, POSTN, POU5F1, PRG4, PROX1, PTCH1, PTCH2, PTEN, PTGS2, PTN, PTPRC, RARRES1, RARRES2, REG1A, REG4, REL, RELA, RELN, RERGL, RGS5, RORA, RORB, RUNX1, RUNX3, S100A13, S100A8, S100A9, S100B, SELE, SELL, SELP, SERPINA1, SERPINB2, SERPINE1, SERPINE2, SFRP2, SHH, SIGLEC10, SLC2A6, SLIT2, SLPI, SMAD4, SMAD7, SMO, SNAI1, SNAI2, SOCS1, SOCS3, SOS1, SOX2, SOX5, SOX9, SPARC, SPARCL1, SPI1, SPINK4, SPON2, SPP1, SRC, SRGN, STARD13, STAT1, STAT2, STAT3, STMN1, SYT7, TAGLN, TCF21, TCF7, TEAD1, TEAD2, TEK, TERT, TFF1, TGFB1, TGFB2, TGFB3, TGFBI, TGFBR1, TGFBR2, TGFBR3, THBS1, THBS2, THY1, TIGIT, TMEM119, TNF, TNFAIP6, TNFRSF1B, TOP2A, TOX, TP53, TP63, TPSAB1, TRPA1, TRPV1, TWIST1, TWIST2, TYROBP, UBE2C, UNC5B, UPK3B, VDR, VEGFA, VEGFB, VEGFC, VIM, VWF, WNT2, WNT5A, WWTR1, XCR1, YAP1, ZEB1

Column: media-2.xlsx-Table_3_Xenium_panel-Unnamed_1
Genes (479): ACKR3, ACTA2, ACTG2, ADAM12, ADGRE2, ADGRG6, AEBP1, AIF1, AKT1, AKT2, AKT3, ANGPT2, ANGPTL2, ANGPTL4, ANTXR1, ANXA1, ANXA10, APOD, APOE, AREG, ARG1, ASCL2, ATF2, ATF3, ATF4, AXL, B3GNT7, BACH2, BAG6, BARX2, BCL2, BHLHE41, BMP2, BMP4, BMPR1A, BRD4, C11orf96, C1QA, C1QB, C3, C7, CA12, CA9, CCL11, CCL13, CCL14, CCL17, CCL18, CCL19, CCL2, CCL20, CCL21, CCL22, CCL3, CCL4, CCL5, CCR1, CCR2, CCR4, CCR5, CCR7, CCR8, CD14, CD163, CD19, CD1C, CD1E, CD200, CD22, CD24, CD274, CD300E, CD34, CD36, CD37, CD3D, CD3E, CD3G, CD4, CD40, CD40LG, CD44, CD47, CD68, CD69, CD74, CD79A, CD8A, CD8B, CD9, CDH1, CDH11, CDH13, CDH2, CDH5, CDH6, CDKN1A, CDKN2A, CENPF, CFB, CFD, CGAS, CLDN1, CLDN3, CLDN7, CLEC9A, CLU, COL10A1, COL11A1, COL13A1, COL1A2, COL3A1, COL4A1, COL4A2, COL4A5, COL5A1, COL5A2, COL6A3, COL8A1, COL8A2, COL9A2, COL9A3, CRYAB, CSPG4, CTHRC1, CTLA4, CTNNB1, CTSB, CTSK, CXCL1, CXCL10, CXCL11, CXCL12, CXCL13, CXCL14, CXCL2, CXCL3, CXCL5, CXCL6, CXCL8, CXCL9, CXCR1, CXCR2, CXCR4, CXCR6, DCN, DDR1, DDR2, DES, DLG2, DLL1, DLL3, DPEP1, DPP4, DPT, EFNA1, EFNA5, EGF, EGFL6, EGFR, EGR1, ENG, EPCAM, EPHA4, EPHB1, ERBB2, ETV1, EZH2, EZR, FABP1, FABP4, FAM20C, FAP, FAS, FASLG, FCER1A, FCER1G, FCGR3A, FCGR3B, FCN1, FGFR1, FGFR2, FGFR3, FMN1, FMNL2, FN1, FNDC1, FOLR2, FOS, FOSB, FOSL1, FOXP3, FPR1, FZD1, FZD7, GABRD, GAS1, GAS6, GATA2, GATA3, GATA6, GLI1, GLIS2, GPM6B, GPR157, GREM1, GSK3B, GZMA, GZMB, GZMK, GZMM, HAVCR2, HDC, HGF, HIF1A, HLA-A, HLA-B, HLA-DOB, HLA-DPA1, HLA-DPB1, HLA-DQA1, HLA-DQB1, HLA-DQB2, HLA-DRA, HLA-DRB1, HMGA1, HSF4, HSPA1A, HSPA6, ICAM1, ICOS, ID1, ID2, ID3, IDO1, IFI6, IFIT1, IFIT2, IFNA1, IFNAR1, IFNG, IFNGR2, IGF1, IGF1R, IGFL2, IKBKB, IL10, IL10RA, IL11, IL12B, IL15, IL16, IL17A, IL18, IL1B, IL1R1, IL24, IL2RA, IL2RB, IL32, IL33, IL6, IL6R, IL7, IL7R, IRF1, IRF3, IRF4, IRF7, IRF8, ISG15, ITGA1, ITGA11, ITGA3, ITGA4, ITGA5, ITGAM, ITGAX, ITGB1, ITGB2, ITGB8, ITLN1, JAG1, JAK1, JAK2, JCHAIN, JUN, JUNB, KCNQ3, KDR, KLF4, KLRD1, KLRG1, KRAS, KRT14, KRT17, KRT18, KRT19, KRT5, KRT6A, KRT8, LAG3, LAIR2, LAMP3, LATS1, LEF1, LIF, LILRB4, LOXL1, LRRC15, LST1, LTBP1, LUM, LYVE1, MAGI1, MAGI2, MAML3, MARCO, MCM7, MDK, MEIS1, MIF, MKI67, MMP1, MMP10, MMP11, MMP13, MMP2, MMP3, MSLN, MTOR, MUC2, MUC5B, MYC, MYH11, NCAM1, NCR3, NF1, NFE2L2, NFKB1, NFKB2, NFKBIA, NGFR, NKG7, NMB, NOS2, NOTCH1, NOTCH2, NOTCH3, NRG1, NTN1, PAX8, PDCD1, PDGFRA, PDLIM1, PDPN, PECAM1, PI16, PIEZO1, PIEZO2, PIK3CA, PIK3R1, PLAT, PLAU, PLN, POSTN, POU5F1, PRG4, PROX1, PTCH1, PTCH2, PTEN, PTGS2, PTN, PTPRC, RARRES1, RARRES2, REG1A, REG4, REL, RELA, RELN, RERGL, RGS5, RORA, RORB, RUNX1, RUNX3, S100A13, S100A8, S100A9, S100B, SELE, SELL, SELP, SERPINA1, SERPINB2, SERPINE1, SERPINE2, SFRP2, SHH, SIGLEC10, SLC2A6, SLIT2, SLPI, SMAD4, SMAD7, SMO, SNAI1, SNAI2, SOCS1, SOCS3, SOS1, SOX2, SOX5, SOX9, SPARC, SPARCL1, SPI1, SPINK4, SPON2, SPP1, SRC, SRGN, STARD13, STAT1, STAT2, STAT3, STMN1, SYT7, TAFAZZIN, TAGLN, TCF21, TCF7, TEAD1, TEAD2, TEK, TERT, TFF1, TGFB1, TGFB2, TGFB3, TGFBI, TGFBR1, TGFBR2, TGFBR3, THBS1, THBS2, THY1, TIGIT, TMEM119, TNF, TNFAIP6, TNFRSF1B, TOP2A, TOX, TP53, TP63, TPSAB1, TRPA1, TRPV1, TWIST1, TWIST2, TYROBP, UBE2C, UNC5B, UPK3B, VDR, VEGFA, VEGFB, VEGFC, VIM, VWF, WNT2, WNT5A, WWTR1, XCR1, YAP1, ZEB1
